Paper: PMC9886283 (part 56 of 238)
Gene lists read by software from the paper's tables and supplementary files (Rummagene). Names were converted to human gene symbols, whatever the organism studied; row order is not kept.

Column: Table1.XLSX-target_module_up_symbol-Unnamed_231
Caption: Click here for additional data file
Genes (2352): AAGAB AAK1 AARS1 AASDHPPT AASS ABCB6 ABCC1 ABCC10 ABCC5 ABCC6 ABCE1 ABCF1 ABHD4 ABHD6 ABTB2 ACAA1 ACADS ACAT1 ACBD3 ACE ACIN1 ACLY ACOT13 ACP2 ACP3 ACTG2 ACTN3 ACTR3B ACVR1 ACVRL1 ADAM9 ADAMDEC1 ADAMTS2 ADAP2 ADARB2 ADAT1 ADCY3 ADCY6 ADCY7 ADGRB2 ADGRF5 ADGRG1 ADH1A ADI1 ADK ADO ADORA1 ADRB2 ADTRP AFG3L2 AGFG1 AGGF1 AGL AGO2 AGO4 AGPAT1 AGR2 AGRN AGTR1 AHDC1 AIM2 AIMP2 AIP AIRIM AK2 AKAP10 AKAP17A AKAP5 AKAP6 AKAP8 AKAP8L AKR1B1 AKR7A2 AKT1 ALDH1A1 ALDH3B1 ALDH5A1 ALDOB ALDOC ALG13 ALG5 ALKBH4 ALOXE3 ALPK1 AMBRA1 AMDHD2 AMOT AMT AMZ2 ANG ANGPTL4 ANKH ANKHD1 ANKMY2 ANKRD10 ANKRD12 ANKRD46 ANKRD6 ANO10 ANP32A ANP32B ANP32E ANXA10 ANXA6 ANXA9 AOC3 AP5Z1 APBA2 APBA3 APBB1IP APBB2 APBB3 APC APOL3 APOLD1 APPBP2 APRT ARF4 ARFGEF1 ARFGEF2 ARFIP2 ARG1 ARHGAP17 ARHGAP19 ARHGAP33 ARHGEF10 ARHGEF17 ARHGEF7 ARID3A ARID3B ARID5A ARL4C ARL6IP1 ARL6IP5 ARMC7 ARPC1B ARPC5 ARPP21 ARRB1 ASTN1 ATAD2 ATF3 ATF6B ATG101 ATG13 ATG14 ATG2A ATG7 ATP10B ATP13A1 ATP1A2 ATP1B1 ATP2B2 ATP5F1A ATP5F1E ATP5MC1 ATP5MJ ATP5PF ATP5PO ATP6AP1 ATP7A ATP8B2 ATPAF2 ATR ATRX ATXN2 ATXN2L ATXN7L3B AVPR1A AXIN1 B2M B3GALT2 B3GNT2 B3GNT3 B4GALNT1 B4GALT3 B4GAT1 B9D1 BAAT BACE1 BAHD1 BAMBI BANF1 BATF3 BAZ2A BBS9 BCKDHB BCKDK BCL11A BCL2 BCL7A BCL7B BCL7C BCL9 BCLAF1 BDH1 BDH2 BECN1 BET1L BEX1 BHLHE41 BICRAL BIRC2 BIRC5 BLCAP BLMH BLTP2 BLVRA BLZF1 BMI1 BMP2 BNC1 BNIP3L BRAP BRCC3 BRD3 BRD4 BRD7 BRINP1 BRMS1 BRPF1 BSN BTBD2 BTG2 BTRC BUB3 BUD23 BZW1 C11orf24 C1D C1GALT1C1 C1RL C1orf159 C1orf174 C2CD2 C2CD2L C2CD3 C2CD5 C2orf42 C4BPB C5 C5orf15 C6orf62 CA5B CAB39L CABP1 CACFD1 CACNA1C CACNA1H CACNB4 CACNG2 CACNG4 CADM1 CALCOCO1 CALM3 CALML5 CALY CAMKV CAMTA2 CAPN11 CAPRIN1 CARD14 CASC3 CASP10 CASP2 CASP3 CASP5 CASP6 CASQ2 CASS4 CAT CBR3 CBR4 CBX3 CBX5 CBX7 CBX8 CC2D1A CCDC106 CCDC15 CCDC177 CCDC28B CCDC92 CCL18 CCL4 CCN1 CCNA1 CCNA2 CCNB2 CCNF CCNG2 CCP110 CCPG1 CCR2 CCRL2 CCS CCT2 CCT4 CCT6B CCT7 CD151 CD160 CD1E CD28 CD2AP CD2BP2 CD320 CD3D CD68 CD74 CDC123 CDC25A CDC27 CDC42BPA CDC42EP1 CDC42EP2 CDCA3 CDCA4 CDCA8 CDH11 CDH2 CDH8 CDH9 CDIP1 CDK1 CDK10 CDK14 CDK2AP1 CDK5R1 CDK6 CDK7 CDKN1A CDKN1B CDKN3 CDON CEBPA CELSR1 CELSR2 CEMIP2 CEP164 CEP250 CEP295 CEP55 CERK CERT1 CES1 CFAP410 CFAP74 CFB CFH CHAF1B CHCHD2 CHCHD7 CHD4 CHD5 CHD7 CHEK2 CHERP CHM CHMP2B CHMP5 CHN1 CHN2 CHORDC1 CHP2 CHPF2 CHSY1 CIAO3 CIB1 CIITA CILP CISD1 CKAP5 CKS2 CLCA4 CLDN8 CLDND1 CLEC10A CLEC1A CLEC3B CLEC5A CLIC1 CLMN CLN6 CLN8 CLNS1A CLP1 CLPTM1 CLTA CLUH CMC2 CMTM6 CNDP2 CNKSR1 CNKSR2 CNN2 CNNM2 CNOT7 CNPY3 COA4 COIL COL17A1 COL5A3 COL7A1 COL8A1 COL8A2 COLEC12 COLQ COMMD4 COPS2 COPS4 COPS5 COPZ2 COQ10B COQ2 COQ6 COQ7 COQ8A CORIN CORO1C CORT COX10 COX11 COX17 COX5A COX7A2L COXFA4L2 CPED1 CPLANE1 CPNE6 CPQ CPSF6 CPVL CRAT CRB1 CRBN CREB3 CREB3L2 CRELD2 CREM CRHR1 CRIP1 CROCC CROT CRTAP CRYZ CRYZL1 CSDC2 CSF2 CSGALNACT1 CSK CSNK1G1 CSNK1G3 CSNK2A2 CSRNP2 CSTA CTC1 CTH CTIF CTNNAL1 CTNND2 CTPS2 CTR9 CTSD CTSS CUL4B CXADR CXCL12 CXCL5 CXCR4 CYB561 CYB5A CYB5R1 CYFIP1 CYP1B1 CYP3A4 CYP4F11 CYP7A1 CYRIA CYTH1 CYTH2 CYTIP DAAM1 DACH1 DAG1 DAGLA DAPK3 DARS1 DBF4 DCAF11 DCAF17 DCAF4 DCLK2 DCLRE1A DCN DCPS DCTN2 DCTN3 DCTPP1 DCXR DDIT3 DDIT4 DDX10 DDX23 DDX42 DDX52 DDX60 DEK DELE1 DENND1A DENND2D DENND6B DENR DEPDC5 DERL2 DES DESI1 DET1 DFFA DFFB DGKD DGKG DGKI DHDDS DHODH DHPS DHRS7 DIMT1 DIPK1A DIPK2B DIRAS2 DKC1 DKK1 DLG5 DLGAP5 DLX5 DMAC2L DMTF1 DNAAF11 DNAI4 DNAJA1 DNAJB1 DNAJB2 DNAJB4 DNAJC13 DNAJC15 DNAJC22 DNAJC6 DNMT1 DNTTIP2 DOCK6 DOK5 DOLK DPF1 DPH2 DPM1 DPM3 DPYD DRAM1 DRC11 DRC3 DSG2 DTWD1 DUOX2 DUS4L DUSP22 DUSP3 DUSP4 DUSP8 DYNC2LI1 DYNLT1 DYNLT3 DYRK3 E2F2 E4F1 EAPP ECD ECE1 EDEM1 EDEM2 EEF1A1 EFCAB14 EFHD2 EFR3B EGF EGFR EHD2 EIF2AK2 EIF2AK3 EIF2B2 EIF2B3 EIF2B4 EIF3B EIF3D EIF3F EIF3J EIF3M EIF4B EIF4G1 EIF5A2 EIPR1 ELAVL1 ELMO2 ELOA ELOVL2 ELOVL4 EMC1 EMC6 EMP2 EMSY ENDOG ENDOU ENOSF1 ENTREP2 EP300 EPAS1 EPB41L2 EPB41L3 EPB41L5 EPCAM EPHA2 EPHA4 EPHA5 EPHB1 EPHB2 EPM2A EPRS1 EPS8L2 ERAP2 ERBB3 ERBB4 ERC2 ERG28 ERLIN1 ERMAP ERO1A ESD ESM1 ESPL1 ESR1 ETV3 ETV6 EVL EXOC3 EXOSC7 EXOSC8 EXOSC9 EXPH5 EXT1 EXTL2 EZH1 FABP5 FADS1 FAIM FAM107A FAM111A FAM114A1 FAM120A FAM124B FAM131B FAM162A FAM171A1 FAM174C FAM216A FAM222B FANCG FANCL FAP FAS FASTK FAT1 FAT2 FBLN1 FBN1 FBXL12 FBXL14 FBXL18 FBXO11 FBXO28 FBXO41 FBXO42 FBXO9 FBXW4 FCGR2C FCGRT FCHO1 FCHSD2 FEM1B FERRY3 FEZ2 FEZF2 FGD1 FGD2 FGF12 FGF5 FGF7 FGFR3 FH FHL2 FHOD3 FICD FIG4 FKBP14 FKBP3 FKBP9 FKBPL FOS FOSB FOSL2 FOXF1 FOXJ3 FOXL2 FOXN3 FOXO4 FOXRED2 FPGT FPR3 FRMPD1 FRMPD4 FRS3 FRY FRZB FSD1 FSTL3 FUS FUT3 FXN FXYD6 FZD1 FZD5 FZD7 GAA GABBR2 GABRA4 GABRG3 GAD1 GADD45A GADD45G GAGE1 GAL GAL3ST4 GALK2 GALNT14 GALNT3 GALNT7 GAN GAR1 GAS6 GATA2 GATA3 GATA4 GATD3 GBP2 GBX2 GCC1 GCFC2 GCH1 GCK GDI2 GDPD5 GEM GEMIN6 GFOD1 GFPT1 GFUS GGCX GGH GIMAP5 GINS1 GIPC1 GJA5 GJB1 GJC1 GLB1 GLG1 GLI2 GLRX3 GLRX5 GLS2 GLT8D2 GMFB GMFG GMNN GNA11 GNA13 GNA15 GNAI1 GNAL GNB2 GNB5 GNG13 GNLY GOLGA1 GOLGA5 GOLGA7 GOLT1B GORASP2 GP5 GPAA1 GPALPP1 GPATCH2 GPATCH2L GPATCH3 GPBP1L1 GPC1 GPER1 GPLD1 GPR132 GPR137 GPR143 GPR161 GPR22 GPR3 GPR39 GPR63 GPR65 GPR87 GPRASP3 GRB10 GRB14 GREM1 GRIK4 GRIN1 GRK4 GRM3 GRM5 GRN GRPEL1 GRSF1 GRTP1 GSE1 GSS GSTK1 GTF2F1 GTPBP2 GTPBP4 GTSE1 GUCY1B1 GUF1 GUK1 GUSB GYS2 GZMA H1-2 H2AC6 H2AZ2 H2BC12 H2BC21 HACD2 HACD3 HACL2 HARS2 HAUS4 HBB HBP1 HDAC2 HDAC6 HDAC9 HDDC2 HEATR3 HECTD3 HELLS HEMK1 HEMK2 HERC6 HEXB HEY1 HEY2 HGS HIF3A HIGD2A HINFP HINT1 HIVEP1 HLA-B HLA-C HLA-DRA HLTF HMGA2 HMGXB3 HMMR HMOX1 HNRNPA1 HNRNPA2B1 HNRNPA3 HNRNPAB HNRNPF HNRNPH1 HNRNPH3 HNRNPR HNRNPUL1 HOOK2 HOXA3 HOXA5 HOXC6 HOXD9 HPCA HPS1 HPS5 HRAS HRC HRH1 HS2ST1 HS3ST2 HSD17B10 HSD17B11 HSD17B12 HSD17B6 HSPA14 HSPA2 HSPA4L HSPB3 HSPH1 HTATIP2 HTATSF1 HTN3 HYAL4 HYOU1 IARS1 IARS2 ICAM1 ICAM3 ICAM5 ICE2 ID2 IDE IDUA IER2 IFI27 IFIT2 IFRD1 IFT22 IFT88 IGBP1 IGF1R IGF2R IGFBP3 IGHMBP2 IGSF9B IKBKB IKBKE IKZF1 IKZF3 IKZF5 IL10 IL11RA IL13RA1 IL17RA IL17RC IL1A IL1B IL23A IL24 IL2RG IL36G IL4R IL6R IL7 ILRUN IMPA1 IMPA2 IMPDH2 ING4 INHBB INPP4B INPP5B INPP5K INSIG1 INSR INTS13 INTS15 INTS3 INTS7 INVS IPO7 IQCB1 IQGAP2 IQSEC2 IQSEC3 IRF2 IRF7 IRF9 IRX5 ISG15 ISG20L2 ISOC2 ITCH ITGA2 ITGA4 ITGA7 ITGAV ITGB1BP1 ITGB5 ITGB7 ITM2B ITPKA ITPKC ITPRID2 ITSN2 JADE1 JADE2 JAK2 JAK3 JAM3 JCAD JMJD1C JPH2 JPT1 KALRN KANK2 KANK3 KAT6B KATNA1 KCMF1 KCNA5 KCNB1 KCNH6 KCNIP2 KCNJ2 KCNJ4 KCNK1 KCNK15 KCNK3 KCNMB2 KCNN3 KCNQ2 KCNS3 KCTD5 KDELR2 KDELR3 KDM2A KDM5B KDM5C KDM6B KDR KHDRBS1 KHDRBS3 KIAA0232 KIAA0753 KIAA1549L KIF4A KIF5A KIF5C KIFC1 KIFC3 KIT KITLG KLF10 KLF13 KLF2 KLF3 KLF4 KLF8 KLHDC8A KLHL18 KLHL20 KLHL21 KLHL24 KLHL26 KLHL4 KLHL9 KMT5B KRABD4 KREMEN2 KRT17 KRT32 KRT5 KRT6A KRT9 LAGE3 LAMC1 LAMC2 LAMTOR2 LAMTOR5 LANCL1 LARP1 LARP4 LARP6 LASP1 LAX1 LBH LCAT LCN2 LCOR LDLRAD4 LGALS8 LGALSL LGR4 LILRA3 LILRA4 LILRB2 LIMK2 LLGL1 LMO4 LPAR1 LPAR2 LPGAT1 LPIN1 LPIN2 LPL LRCH3 LRFN3 LRIF1 LRIG2 LRP1 LRP10 LRP8 LRRC15 LRRC20 LRRC59 LRRFIP1 LRRK1 LRRN2 LSG1 LSM14A LSM2 LSM3 LSM5 LSM6 LSM7 LTB4R LTBP4 LTF LY9 LY96 LYN LYPLA1 LYPLA2 LYRM4 LZTS1 MACO1 MADD MAFG MAGED1 MAGEF1 MAGI2 MAGOH MAGOHB MAK MAK16 MAML1 MAN2A1 MAN2B1 MAN2C1 MAP1LC3B MAP2 MAP2K2 MAP2K3 MAP2K4 MAP3K10 MAP3K2 MAP3K3 MAP4K4 MAP4K5 MAPK1IP1L MAPK3 MAPK6 MAPK7 MAPK8IP2 MAPKAPK2 MAPKAPK3 MAPKBP1 MAPRE1 MARCKSL1 MARF1 MARK3 MARK4 MAST2 MAST4 MAU2 MAZ MBD1 MBD4 MBNL1 MBNL2 MCFD2 MCM2 MCM3AP MCOLN1 MCRS1 MDH2 MDM4 MDN1 ME1 ME2 MED12 MED14 MED22 MED9 MEF2C MEGF8 MELK METTL25B MFAP2 MGAT2 MGAT4B MICALL1 MICB MID2 MINDY1 MINK1 MINPP1 MIS18A MISP MKNK1 MKRN2 MLLT11 MLLT3 MLXIP MMACHC MMP1 MMP24 MMP28 MMP3 MMRN2 MNDA MNMIP1 MNX1 MOAP1 MOB3B MOCS1 MOG MOK MORC3 MPHOSPH10 MPPED1 MRAS MRFAP1L1 MRM2 MRPL19 MRPL2 MRPL20 MRPL23 MRPL24 MRPL3 MRPL40 MRPL42 MRPS16 MRPS30 MRPS33 MRPS35 MRPS7 MRTO4 MS4A2 MSH2 MSMO1 MSR1 MSRA MT3 MTERF4 MTFR1 MTHFD1 MTHFD2 MTM1 MTMR4 MTSS2 MUC1 MVD MVP MYBBP1A MYC MYCBP2 MYF5 MYO10 MYO15B MYO16 MYO1C MYO9B MYOZ3 MZF1 N4BP2L1 NAA15 NAA40 NACA NADSYN1 NAGPA NALF2 NAMPT NAP1L1 NASP NAT10 NBPF10 NCAPH NCF2 NCLN NCOA1 NCOA3 NCOA6 NCSTN NDRG1 NDST3 NDUFA1 NDUFA8 NDUFAF1 NDUFAF3 NDUFB1 NDUFB3 NEDD4 NEK11 NEK3 NEK4 NELL1 NEU1 NEU3 NEURL1 NFASC NFATC2IP NFATC3 NFATC4 NFE2L1 NFIL3 NFKBIB NFKBIE NFRKB NFS1 NGDN NGF NHLH1 NIF3L1 NIP7 NIPA2 NIPBL NIPSNAP1 NIPSNAP3B NLGN3 NLK NLRX1 NME4 NME5 NMI NMRK1 NNT NOAZFP NOL3 NOL8 NOLC1 NOP16 NOP2 NOSIP NOTCH4 NOVA2 NPC1 NPC2 NPDC1 NPEPL1 NPEPPS NPM1 NPY NR1H2 NR2C1 NR3C1 NR3C2 NR4A2 NR4A3 NR6A1 NRAS NRG1 NRL NRSN2 NRXN2 NSA2 NSUN3 NTAN1 NTSR2 NUCB2 NUCKS1 NUDT15 NUP107 NUP160 NUP188 NUP43 NUP54 NUP85 NXN NXPH4 OCEL1 OFD1 OGDHL OIP5 OLFML2B OLFML3 OPRL1 OPTN OR10H3 OR12D2 ORAI3 ORC2 ORC6 ORMDL2 OSBPL2 OSGIN1 OSTM1 OVOL1 OXSM OXSR1 P2RX4 P3H4 P4HA2 P4HTM PACSIN3 PAFAH1B1 PAFAH2 PAICS PAK1 PALLD PAM PAN2 PANK4 PARD6A PARK7 PARM1 PARN PASK PATZ1 PAXBP1 PBK PBX3 PBXIP1 PCDH7 PCDHA9 PCDHB6 PCDHGC3 PCMT1 PCNX1 PCYT1A PDCD10 PDE1B PDE4A PDE4B PDE6B PDE8A PDGFA PDHA1 PDHX PDIA5 PDLIM3 PDS5A PDXK PEA15 PEBP1 PECR PEF1 PEX11A PEX14 PFAS PFDN2 PFKFB2 PFKFB3 PGAP1 PGAP2 PGBD5 PGM1 PGRMC1 PGRMC2 PHACTR4 PHF8 PHGDH PHIP PHKG2 PHLDA2 PHLDB1 PI4KA PIAS2 PIAS4 PICALM PIDD1 PIGB PIGG PIGH PIGV PIK3CA PIK3IP1 PIK3R4 PINK1 PIP4K2B PITPNM1 PLAC8 PLCB3 PLCL1 PLEK PLEKHA2 PLEKHO1 PLK3 PLOD1 PLPPR4 PLXNB1 PLXNB2 PLXNB3 PMAIP1 PMEPA1 PMP2 PMPCA PNMA1 POLDIP2 POLE2 POLL POLQ POLR1C POLR1D POLR2G POLR2I POLR3B POLR3C POLR3K POMT1 POP1 POP4 PPA2 PPARD PPFIA2 PPFIA3 PPIA PPM1A PPM1G PPOX PPP1CA PPP1R10 PPP1R12B PPP1R13B PPP1R14B PPP1R15A PPP1R7 PPP1R8 PPP2R1A PPP2R2A PPP2R5B PPP2R5E PPP3R1 PPP4C PRAF2 PRAMEF10 PRC1 PRCP PRDM1 PRDX1 PRDX4 PRELP PREP PREPL PRKAG2 PRKCA PRKCH PRKCQ PRKCZ PRKD3 PRKG1 PRKRA PRKX PRMT2 PRMT5 PRODH2 PROS1 PRPF18 PRPF38B PRPF39 PRPH2 PRR13 PRR15L PRR36 PRR5 PRRC2B PRSS22 PRSS23 PRSS8 PRX PSEN1 PSG2 PSIP1 PSKH1 PSMA3 PSMA4 PSMB1 PSMB3 PSMC4 PSMC6 PSMD1 PSME1 PSME2 PSMG2 PTBP1 PTCD3 PTGES PTGIR PTGS1 PTGS2 PTK2B PTP4A2 PTPN1 PTPN11 PTPN12 PTPN4 PTPN6 PTPN7 PTPRG PTPRH PTPRU PTTG1 PUDP PUM1 PURA PUS1 PVR PWP2 PXMP2 PXN QDPR QPRT QTRT2 RAB11FIP1 RAB11FIP2 RAB1A RAB21 RAB23 RAB25 RAB31 RAB36 RAB38 RAB5C RAB6B RABGAP1L RAC1 RACGAP1 RACK1 RAD23A RAD51 RAD9A RAE1 RANBP10 RANBP2 RANGAP1 RAP1A RAP1GDS1 RAPGEF4 RASA3 RASAL1 RASAL2 RASGRF1 RASGRP2 RASL12 RBBP6 RBBP7 RBCK1 RBFOX1 RBKS RBM14 RBM15B RBM42 RBM6 RBM8A RBPJ RCAN1 RCC1 RCHY1 RCOR3 RDH14 RDH5 RECQL RECQL4 REEP4 RELA RELB RENBP REV3L RFC3 RFK RFX3 RGP1 RGS20 RHBDD3 RHBG RHEB RHOBTB1 RHOF RHOG RHOQ RIDA RIMBP2 RIMS3 RIN3 RIOK2 RIOK3 RIOX2 RIPK1 RIT2 RMC1 RMDN3 RNASE6 RNASEH2A RNF10 RNF103 RNF123 RNF141 RNF144A RNF208 RNF41 RNF43 RNGTT ROBO3 ROCK2 ROR2 RPA1 RPA2 RPA3 RPA4 RPAP2 RPL11 RPL12 RPL22 RPL26L1 RPL35 RPL36 RPL36AL RPL37 RPL39L RPL5 RPL6 RPLP2 RPN2 RPP30 RPS14 RPS15A RPS5 RPS6KA1 RPS6KA2 RPS6KB2 RPS9 RPUSD2 RRAD RRAGB RRAS2 RRM1 RRP15 RRP9 RRS1 RSRC1 RSRC2 RTF1 RUBCNL RUSC1 RUVBL1 RUVBL2 RXYLT1 S100A11 SACS SALL2 SAMD4B SAT1 SATB1 SAYSD1 SCAMP2 SCAMP5 SCAPER SCARB1 SCCPDH SCD SCG5 SCLY SCN1A SCN1B SCN8A SCO2 SCP2 SCRN3 SCYL3 SDHB SEC13 SEC16A SEC22A SEC24D SEC61A1 SECTM1 SEH1L SEL1L3 SELENBP1 SELL SEMA3B SEMA4D SEMA6B SERGEF SERINC1 SERPINA1 SERPINA5 SERPING1 SERTAD3 SESN1 SETD3 SETD6 SF3A1 SF3B3 SF3B5 SFPQ SFRP1 SGCB SGCE SH2D1A SH3BGRL SH3BP5 SH3TC1 SH3TC2 SHC1 SHLD2 SHOC2 SHQ1 SIAH1 SIN3B SIRPA SIRT4 SKIC2 SKIC8 SKP1 SKP2 SLBP SLC11A2 SLC12A9 SLC14A2 SLC16A5 SLC16A6 SLC17A6 SLC17A9 SLC19A2 SLC1A3 SLC1A4 SLC1A5 SLC24A2 SLC25A12 SLC25A14 SLC25A38 SLC27A2 SLC27A5 SLC27A6 SLC2A9 SLC30A9 SLC35A1 SLC35A5 SLC35B1 SLC35H1 SLC36A1 SLC37A1 SLC37A4 SLC38A6 SLC39A1 SLC39A6 SLC3A2 SLC4A3 SLC5A6 SLC66A2 SLC6A12 SLC6A2 SLC7A1 SLC7A10 SLC7A8 SLC8A2 SLC9A1 SLC9A2 SLC9A6 SLC9D1 SLIRP SLIT1 SMAD9 SMAP1 SMARCA5 SMARCB1 SMARCC1 SMARCD2 SMARCE1 SMC3 SMC4 SMNDC1 SMPD2 SMYD2 SNAPC1 SNAPC2 SNCA SNCAIP SNCB SNPH SNRNP25 SNRNP40 SNRPB2 SNRPD1 SNRPE SNRPF SNUPN SNW1 SNX11 SNX13 SNX17 SNX4 SNX6 SOCS2 SORCS3 SORD SOS1 SOX13 SOX2 SOX4 SP1 SP110 SP2 SP3 SPA17 SPAG16 SPAG4 SPAG5 SPATA2 SPATA20 SPATA7 SPCS1 SPDEF SPDL1 SPG11 SPG21 SPHK1 SPOCK1 SPON1 SPON2 SPRY2 SPTLC1 SPTLC2 SQOR SREBF2 SREK1IP1 SRGAP3 SRPRB SRR SRRM1 SRSF10 SRSF11 SRSF3 SRSF6 SRSF7 SSB SSBP1 SSBP2 SSH1 SSR1 ST3GAL1 ST3GAL2 ST6GAL1 ST8SIA3 ST8SIA5 STAMBP STAP2 STARD5 STARD7 STAT1 STAT2 STAU2 STEAP1 STEEP1 STIM1 STIMATE STK10 STK17B STK38L STK39 STK4 STMN1 STN1 STOML1 STRN STT3A STX12 STX16 STX2 STX8 STXBP1 STXBP3 STXBP5L STYK1 SUCLG2 SULF1 SUN2 SUOX SUPT20H SUPT3H SUPT7L SUV39H1 SUZ12 SV2A SYBU SYDE1 SYK SYMPK SYNCRIP SYNDIG1 SYNGR1 SYNGR3 SYNJ1 SYNRG SYT13 SYT5 TACC3 TACO1 TADA3 TAF10 TAF1D TANC2 TAP1 TAP2 TARDBP TAS2R16 TASOR TATDN2 TAX1BP1 TBC1D10B TBC1D13 TBC1D17 TBC1D2B TBC1D31 TBC1D4 TBC1D5 TBC1D8B TBP TBR1 TBX1 TBX19 TBX2 TBX5 TBX6 TBXA2R TCERG1 TCF15 TCIM TCN1 TCP1 TCP11L1 TCTN3 TDG TDP1 TDP2 TDRKH TEF TEFM TERT TEX10 TEX14 TEX261 TF TFAM TFB2M TFDP1 TFG TFPI TGFB1I1 TGFBR2 TGFBR3 THBS2 THEMIS2 THOC6 THUMPD2 THYN1 TIA1 TIAL1 TIMCC TIMM13 TIMM17A TJAP1 TK2 TLCD3A TLE5 TLN2 TLR4 TLR5 TLR7 TM4SF1 TM9SF2 TMBIM1 TMCC2 TMCO1 TMED10 TMEM106C TMEM109 TMEM11 TMEM131L TMEM151B TMEM164 TMEM168 TMEM185B TMEM208 TMEM254 TMEM35A TMEM39A TMEM45A TMEM50A TMEM50B TMEM53 TMEM63A TMEM74B TMEM97 TMEM9B TMPO TMPRSS4 TMX1 TNFRSF10D TNFRSF11A TNFRSF12A TNFRSF17 TNFRSF1B TNFSF9 TNK2 TNNI3 TNPO2 TNRC6B TNS1 TNS3 TNXB TOGARAM1 TOMM34 TOR1AIP1 TOR3A TOR4A TOX TP53AIP1 TP73 TPCN1 TPD52L1 TPP1 TPRA1 TPRKB TPSB2 TPST2 TPX2 TRAF3 TRAF3IP3 TRAK2 TRAM2 TRAPPC10 TRAPPC6A TRDMT1 TREM1 TREX2 TRIAP1 TRIB2 TRIB3 TRIM13 TRIM2 TRIM22 TRIM27 TRIM28 TRIM36 TRIM46 TRIM5 TRIM62 TRIM68 TRIP4 TRMT61A TRNAU1AP TRPM1 TSC22D3 TSC22D4 TSEN34 TSKS TSPAN1 TSPAN13 TSPAN14 TSPAN15 TSPAN3 TSPAN6 TSPAN8 TSPOAP1 TSPYL1 TSSC4 TST TTBK2 TTC22 TTC23 TTC3 TTC9 TTLL1 TTLL12 TUBA8 TUBB TUBB3 TUBB4A TUBB6 TUG1 TUT4 TVP23B TXN2 TXNDC9 TXNIP TXNL4A TXNL4B TYK2 U2AF2 U2SURP UAP1L1 UBA3 UBE2A UBE2C UBE2M UBE2Q1 UBE2S UBE2W UBE2Z UBE4A UBL3 UBQLN2 UBXN4 UCHL1 UCK2 UEVLD UFD1 UFM1 ULBP2 UNC50 UNC5B UQCR11 UQCRC1 UQCRFS1 UROS USF2 USP15 USP18 USP33 USP4 USP47 USP48 USP6NL USP7 UST UTP3 UTP6 UVRAG UXT VAMP1 VAMP5 VAPA VAPB VAT1 VAV2 VAV3 VCPKMT VDR VEGFB VGF VIPAS39 VIPR1 VPS11 VPS35L VWA5A WAPL WARS1 WASHC3 WDR1 WDR26 WDR37 WDR41 WDR43 WDR45B WDR7 WDR73 WDTC1 WFS1 WIF1 WIPF2 WIPI1 WIZ WNT6 WNT7A WWP1 XPO1 XPO6 XRCC5 YAP1 YBX1 YIF1A YIPF1 YIPF4 YLPM1 YOD1 YPEL1 YPEL5 YTHDC2 YTHDF1 YTHDF2 YWHAB YWHAQ ZBBX ZBED5 ZBP1 ZBTB43 ZBTB6 ZBTB7B ZC2HC1A ZC3H12A ZC3H14 ZC3HAV1 ZCCHC2 ZDHHC24 ZDHHC7 ZER1 ZFHX2 ZFP69B ZFR ZFR2 ZFTRAF1 ZKSCAN3 ZKSCAN4 ZKSCAN8 ZMIZ1 ZNF117 ZNF12 ZNF136 ZNF142 ZNF154 ZNF180 ZNF189 ZNF211 ZNF212 ZNF22 ZNF225 ZNF226 ZNF235 ZNF248 ZNF250 ZNF273 ZNF274 ZNF277 ZNF280B ZNF282 ZNF318 ZNF324 ZNF33B ZNF343 ZNF419 ZNF423 ZNF430 ZNF44 ZNF444 ZNF451 ZNF473 ZNF586 ZNF589 ZNF593 ZNF654 ZNF667 ZNF669 ZNF671 ZNF692 ZNF696 ZNF7 ZNF74 ZNF770 ZNF79 ZNF804A ZNF821 ZNF93 ZNHIT6 ZRSR2 ZSCAN5A
